Paper: PMC5599502
Gene lists read by software from the paper's tables and supplementary files (Rummagene). Names were converted to human gene symbols, whatever the organism studied; row order is not kept.

Column: 41598_2017_Article_10618.nxml--Molecule
Caption: These ten new furan-2(**5**)  Docking scores and calculatedΔG of designed compoundsD1D2D3D4D5D6D7D8D9D10
Genes (6): ACKR2 CENPX DIO2 DIO3 MAB21L3 UBA7
